Gene lists read by software from the paper's tables and supplementary files (Rummagene). Names were converted to human gene symbols, whatever the organism studied; row order is not kept.

Genes (40): ESR1, RAB3C, CHST9, PAX9, TET2, NRIP1, LGR6, MDM4, SSBP4, NTN4, CDYL2, TCF7L2, ADAM29, LSP1, CDCA7, COX11, TGFBR2, ANKRD16, MRTFA, ZNF365, PDE4D, RAD51B, BRCA2, FOXQ1, SLC4A7, TOX3, HNF4G, TERT, FTO, PEX14, FGFR2, RANBP1, ZMIZ1, MAP3K1, EBF1, CASP8, DNAJC1, CCND1, CCDC88C, PTHLH
Column: 41598_2024_55976_MOESM1_ESM.xlsx-SNP77_info-locus_name

Paper: PMC10943108
